Paper: PMC12063623
Gene lists read by software from the paper's tables and supplementary files (Rummagene). Names were converted to human gene symbols, whatever the organism studied; row order is not kept.

Column: dddt-19-3657.nxml-Table_2-Targets
Genes (15): ADORA1 ADORA2A AKT1 APP CHRNA7 CSNK2A1 ESR1 ESR2 GRM5 ITGB1 MAOA MAPK8 NOS2 NOS3 PTGS2
